Source: Rummagene, which extracts columns of genes from supplementary tables. Genes are given as human symbols even where the study used another organism, and not in the table's order.

Genes (27): CASP3, CTSD, CTSB, GABARAP, BNIP3, FADD, CLN3, BCL2L1, CXCR4, BAK1, CDKN2A, GAA, EIF2AK3, EIF4G1, GABARAPL1, ESR1, BECN1, DRAM2, CTSS, BID, CDKN1B, BAX, CASP8, DRAM1, DAPK1, FAS, BCL2
Column: bi-15-32624-s001.pdf-1-Genes

Genes (27): PIK3CG, RAB24, PRKAA1, HSP90AA1, IGF1, IFNG, MTOR, HSPA8, PIK3C3, RGS19, MAP1LC3B, RB1, HDAC6, HTT, INS, HGS, NPC1, HDAC1, PIK3R4, LAMP1, NFKB1, GABARAPL2, MAPK8, MAP1LC3A, MAPK14, IRGM, PTEN
Column: bi-15-32624-s001.pdf-2-Genes

Genes (18): TNFSF10, SQSTM1, WIPI1, GAPDH, TGM2, ULK1, TP53, HPRT1, TGFB1, B2M, TNF, ULK2, SNCA, RPS6KB1, ACTB, TMEM74, RPLP0, UVRAG
Column: bi-15-32624-s001.pdf-3-Genes

Paper: PMC12663750
